Paper: PMC9026383
Gene lists read by software from the paper's tables and supplementary files (Rummagene). Names were converted to human gene symbols, whatever the organism studied; row order is not kept.

Column: cancers-14-01917.nxml--Target
Caption: under investigation in clinical trials. Details on the structure of ADCs are provided in **Table 3**  Structure mechanism of action and key toxicities of commercially available and investigational antibody-drug conjugatesCD30CD22CD79bCD19CD25CD37CD70ROR1
Genes (6): TNFRSF8 CD70 ROR1 CD22 CD19 CD37
